Paper: PMC4991443
Source: Rummagene, which extracts columns of genes from supplementary tables. Genes are given as human symbols even where the study used another organism, and not in the table's order.

Column: oncotarget-07-20140.nxml--Gene_Symbol
Caption: that of MGMT, whereas SKGs with no prognostic significance had a lower HRs (Table **2**)  Survival analysis of SKGs using the cox proportional hazard modelGene SymbolCDCP1CDK11BCDKL5CSNK1EIGF2RIQCDIRAK3LATS2MAP4K3MELKNEK9PFKPPIK3CBPRKAA1PRPSAP1ROR2STK3TBRG4ULK4VRK1MGMT
Genes (20): CDK11B, CSNK1E, DRC10, MELK, FASTKD4, PFKP, PRKAA1, ULK4, VRK1, ROR2, NEK9, MAP4K3, CDCP1, PRPSAP1, CDKL5, IRAK3, PIK3CB, STK3, LATS2, IGF2R

Column: oncotarget-07-20140.nxml--Unnamed_0
Genes (21): PFKP, NEK9, ULK4, PRKAA1, FASTKD4, PRPSAP1, ROR2, CSNK1E, VRK1, STK3, PIK3CB, MGMT, MAP4K3, CDK11B, DRC10, CDKL5, CDCP1, MELK, IGF2R, LATS2, IRAK3
